Paper: PMC8614833
Source: Rummagene, which extracts columns of genes from supplementary tables. Genes are given as human symbols even where the study used another organism, and not in the table's order.

Column: biomedicines-09-01539.nxml--Gene_Symbol
Caption: 17 proteins were repetitively captured by different lectins and identified in different cell lines (**Table 1**)  List of O-glycosylated proteins identified in the evaluation of GalNAc-T14 substrates. We evaluated three cell lines, Huh7, J7, and Mahlavu, and employed two lectins, Peanut Agglutin (PNA) and Vicia Villosa Lectin (VVA), for the capturing. Glycosylated amino acids estimated by the NetOGlyc 4.0 Server are shown together with their franking sequencesEIF3GSRSF8SRP14ACTBHNRNPA1L2NAP1L1RPL27CAPZA2YBX2RPL6YWHAERPL27ARPLP1RPL3TUBA3ERPS26RPL17
Genes (17): YWHAE, RPL6, TUBA3E, RPL3, RPL17, RPL27, YBX2, CAPZA2, RPL27A, SRSF8, SRP14, RPS26, NAP1L1, EIF3G, ACTB, RPLP1, HNRNPA1L2
